Source: Rummagene, which extracts columns of genes from supplementary tables. Genes are given as human symbols even where the study used another organism, and not in the table's order.

Genes (139): ABCF1, ABHD16A, AGER, AGPAT1, AIF1, ANKS1A, APOM, ARG1, ARMC12, ATAT1, ATF6B, ATP6V1G2, B3GALT4, BAG6, BAK1, BLTP3A, BRD2, BTNL2, C2, CCHCR1, CFB, CLIC1, CLPS, CLPSL2, COL11A2, CSNK2B, CUTA, CYP21A2, DAXX, DDAH2, DDR1, DDX39B, DEF6, DHX16, DXO, EGFL8, EHMT2, ENPP3, FANCE, FKBP5, FKBPL, FLOT1, GNL1, GPANK1, GPSM3, GRM4, HLA-DRB1, HMGA1, HSD17B8, HSPA1A, IER3, ILRUN, IP6K3, ITPR3, KIFC1, LEMD2, LHFPL5, LSM2, LST1, LTA, LTB, LY6G5B, LY6G5C, LY6G6C, LY6G6D, LY6G6F, MCCD1, MDC1, MED23, MICA, MLN, MPIG6B, MRPS18B, MSH5, MUC21, MUCL3, NCR3, NELFE, NEU1, NFKBIL1, NOTCH4, NRM, NUDT3, PACSIN1, PBX2, PFDN6, PHF1, PPARD, PPP1R10, PPP1R18, PPT2, PRR3, PRRC2A, PRRT1, PSMB8, PSMB9, RGL2, RING1, RNF5, RPL10A, RPP21, RPS10, RPS18, RXRB, SAPCD1, SCUBE3, SFTA2, SKIC2, SLC39A7, SLC44A4, SMIM29, SMIM40, SNRPC, SPDEF, SRPK1, SYNGAP1, TAF11, TAP1, TAP2, TAPBP, TCF19, TCP11, TEAD3, TNF, TNXB, TSBP1, TUBB, TULP1, UQCC2, VARS1, VARS2, VPS52, VWA7, WDR46, WHR1, ZBTB12, ZBTB22, ZBTB9, ZNF76
Column: pgen.1011328.s007.xlsx-ncbi_dataset_ROH_genes-Unnamed_6

Paper: PMC11761660
